Paper: PMC8276247
Gene lists read by software from the paper's tables and supplementary files (Rummagene). Names were converted to human gene symbols, whatever the organism studied; row order is not kept.

Column: Data_Sheet_3.xlsx-Gona-name
Caption: gonadotroph (173 genes), lactotroph (123 genes) and FS-cell (46 genes) clusters (Figure 10A and **Supplementary Data 2**)  Click here for additional data file
Genes (129): MT-ND4, PPP1R1C, RPS3, PRL, TIMP2, PRKCSH, ZFPM1, BSG, RPL37, RASA4B, COTL1, UQCRHL, PIN4, RPS21, MT-ND6, KLHL36, ENTREP1, AMY1A, H3-5, LIPA, TSHB, PKLR, REEP5, EEF1A2, RPS6, LRP11, CPLX1, TIMM13, JCHAIN, GADD45A, RASD1, MT-CO3, OTUB1, RPS16, FHL3, BTG2, AP2M1, MT-ND3, YBX1, CALM1, DHCR24, DPP7, FSHB, JUN, MT-CYB, FNBP1L, RPL35, UMOD, HERPUD1, GPX4, RPL6, GRP, FOS, AHCYL1, ERGIC3, H3C10, MT-CO1, MT-CO2, POMC, CHGB, MT3, MYLK, HSPE1, S100A6, GRAMD2A, EGR1, SORL1, GPC4, LDHB, PCBD2, MT-ND1, CYP11A1, HSP90AA1, COX6C, HSPA5, HEXB, TNIP1, YWHAB, BAG3, GMPPB, LHFPL5, CHGA, NR5A1, TIMM10, PRXL2A, SLC38A7, B2M, EIF1, SCG3, TXN, ACTB, SCCPDH, TMSB4X, LHB, COQ9, H3-3B, RRBP1, GNRHR, NRSN1, FTH1, MT-ATP6, RPL17, HBA1, ATP5ME, RCOR3, CALM2, TSPAN6, ABCC4, MYL6, SCD, HINT2, HSPB9, PDIA3, PLBD1, HSPA8, MT-ND2, RLN3, TPT1, RPL23A, CKB, MT4, HSPA2, MT-ND5, COX7C, SLC25A5, HPGDS, GOT2, DNAJA4, RAD23B

Column: Data_Sheet_3.xlsx-Gona-gene
Caption: gonadotroph (173 genes), lactotroph (123 genes) and FS-cell (46 genes) clusters (Figure 10A and **Supplementary Data 2**)  Click here for additional data file
Genes (141): NR5A1, TNIP1, SCCPDH, CPLX1, MT-ND4, AP2M1, UQCRHL, HSPA2, HSPA5, MT-ATP6, S100A6, PGAM1, LHFPL5, YBX1, RPL35, TSHB, PGK2, AMY1A, BTG2, SLC38A7, MT-ND3, RAD23B, USP36, HSP90AA1, EEF1A2, H3C10, TMSB4X, ENTREP1, HERPUD1, MT-CYB, TIMM10, GMPPB, POMC, PIN4, PRKCSH, PLBD1, HPGDS, CHGB, TPT1, MT-ND1, HSPE1, MYL6, FSHB, ERGIC3, LRP11, B2M, GPC4, KLHL36, RPL37, H3-5, EGR1, RPL17, MT-ND6, HBA1, COX6C, COTL1, FHL3, NOP56, RPS16, BSG, CALM2, GPX4, EPN3, GADD45A, CKB, PFKL, PPP1R1C, DHCR24, MT-ND2, TIMP2, PCBD2, CALM1, GOT2, H3-3B, RAB3C, SCG3, ACTB, UMOD, NRSN1, RRBP1, RCOR3, SORL1, BAG3, SLC25A5, ATP5ME, MT4, EIF1, RASA4B, RPS3, HEXB, RPL23A, FOS, HSPA8, JCHAIN, SCD, RPN1, PDIA3, TSPAN6, HSP90B1, RPS6, PRL, CYP11A1, MYLK, HSPB9, JUN, PKLR, AHCYL1, GNRHR, LIPA, LHB, ZFPM1, DPP7, OTUB1, PRXL2A, RPS21, COQ9, YWHAB, COX7C, MT-CO1, MT3, FTH1, DNAJA4, RPL6, RPS23, NRXN1, UBB, MT-CO3, HINT2, TIMM13, ABCC4, RASD1, RLN3, MT-ND5, FNBP1L, LDHB, REEP5, CHGA, TXN, MT-CO2, GRAMD2A, GRP

Column: Data_Sheet_3.xlsx-Lac-name
Caption: gonadotroph (173 genes), lactotroph (123 genes) and FS-cell (46 genes) clusters (Figure 10A and **Supplementary Data 2**)  Click here for additional data file
Genes (85): TAGLN3, IER3IP1, MT-ND2, TSC22D4, CHGB, MT-ND1, GM2A, JCHAIN, MID1IP1, PPDPF, S100A10, MT-ND4, PDK4, SREBF2, HSP90AA1, CD24, RPL37, RAD23A, LHB, DUSP1, PHKG1, RNASEK, ATP5ME, TPM2, DNAJA1, CALB2, MT-ND5, KGD4, TUBB2B, ALDH7A1, EEF1A2, REEP5, GADD45B, FAU, IRF1, GRP, RPL17, HSPB9, BTG1, TXN, BAG3, HMGN4, ZBTB38, NSA2, CKB, GPX3, HINT2, PNRC1, HMGB2, TXNIP, RPS6, CLTA, STMN1, HSPB1, NBL1, MBNL3, SDC4, HSPA8, PTP4A1, JUND, TSHB, DUSP10, DCTN3, GADD45A, HERPUD1, MIF, POMC, ANKRD39, PKIB, STMN2, TUBB4B, MT-CO1, COX7C, HBA1, SCG3, TBCA, H3C10, TNFAIP8, ODC1, HSBP1L1, BHLHE40, NPTX2, HSPA5, BSG, H3-3B

Column: Data_Sheet_3.xlsx-Lac-gene
Caption: gonadotroph (173 genes), lactotroph (123 genes) and FS-cell (46 genes) clusters (Figure 10A and **Supplementary Data 2**)  Click here for additional data file
Genes (94): CD24, ZBTB38, HSPA5, PKIB, SDC4, CHGB, ALDH7A1, H3-3B, HSPA8, BAG3, CLTA, HSP90AA1, HMGN4, H3C10, MT-ND1, BTG1, TXN, DUSP1, JCHAIN, CKB, CALB2, ATP5ME, MBNL3, RPS7, PNRC1, PPDPF, RNASEK, IRF1, RPL17, DCTN3, HBA1, EEF1A2, SCG3, HINT2, HSBP1L1, GPX3, TBCA, PDK4, DNAJA1, JUND, PLK2, RPS23, TAGLN3, RAB3C, POMC, RPS6, GADD45B, MT-ND5, BHLHE40, S100A10, TNFAIP8, NSA2, SREBF2, COX7C, TIMP3, TUBB2B, RPL37, GADD45A, REEP5, TUBB4B, MIF, TSC22D4, STMN1, NBL1, OAZ1, HSPB9, TXNIP, PTP4A1, MT-ND2, DHRS7, STMN2, GRP, MT-ND4, LHB, PHKG1, HSP90B1, FKBP1A, GM2A, RAD23A, FAU, BSG, NPTX2, MT-CO1, ODC1, HSPB1, KGD4, HMGB2, MID1IP1, DUSP10, ANKRD39, TPM2, TSHB, IER3IP1, HERPUD1

Column: Data_Sheet_3.xlsx-FS-name
Caption: gonadotroph (173 genes), lactotroph (123 genes) and FS-cell (46 genes) clusters (Figure 10A and **Supplementary Data 2**)  Click here for additional data file
Genes (34): LHB, GPX1, ATP5ME, GRP, RPL17, RPS6, IFI6, HBA1, WNT5A, POMC, B2M, ATF3, MT-CYB, MT-ND2, VIM, JCHAIN, HSPB9, ID3, TUBA1A, NPY, HSPA8, ACTG1, SNCG, DUSP1, COX7C, CST3, GADD45B, ACTB, RHOB, HINT2, FOS, RPS28, BTG2, TSC22D4

Column: Data_Sheet_3.xlsx-FS-gene
Caption: gonadotroph (173 genes), lactotroph (123 genes) and FS-cell (46 genes) clusters (Figure 10A and **Supplementary Data 2**)  Click here for additional data file
Genes (37): NPY, TUBA1A, HINT2, RPS19, POMC, RPS28, IFI6, RPL17, COX7C, BTG2, CCN1, ACTB, LHB, GRP, HSPB9, CST3, MT-CYB, GADD45B, TSC22D4, RPS6, RPS23, JCHAIN, HSPA8, ATF3, ACTG1, MT-ND2, DUSP1, GPX1, RHOB, FOS, HBA1, B2M, ID3, ATP5ME, VIM, WNT5A, SNCG

Column: Data_Sheet_3.xlsx-Thy-name
Caption: gonadotroph (173 genes), lactotroph (123 genes) and FS-cell (46 genes) clusters (Figure 10A and **Supplementary Data 2**)  Click here for additional data file
Genes (27): JUN, MT-ND2, HSPA2, FTH1, FOS, JCHAIN, TSHB, RPS6, HSP90AA1, CGA, PRL, MT-CO3, IFI27L2, MT-CO2, ATP5ME, EGR1, COX7C, MT-CYB, RASL10A, ACTB, HBA1, POMC, MT-CO1, GRP, MT-ATP6, LHB, HSPA8

Column: Data_Sheet_3.xlsx-Thy-gene
Caption: gonadotroph (173 genes), lactotroph (123 genes) and FS-cell (46 genes) clusters (Figure 10A and **Supplementary Data 2**)  Click here for additional data file
Genes (28): ACTB, PRL, JUN, COX7C, HSP90AA1, RPS23, HSPA2, CGA, GRP, RASL10A, MT-CO2, MT-ND2, POMC, MT-ATP6, ATP5ME, EGR1, RPS6, IFI27L2, MT-CYB, LHB, JCHAIN, HSPA8, MT-CO3, FTH1, HBA1, MT-CO1, TSHB, FOS

Column: Data_Sheet_3.xlsx-Cort-name
Caption: gonadotroph (173 genes), lactotroph (123 genes) and FS-cell (46 genes) clusters (Figure 10A and **Supplementary Data 2**)  Click here for additional data file
Genes (18): LHB, CALB2, MT-ATP6, MT-CO3, ATP5ME, HSPA8, PRL, RLN3, COX7C, MT-CYB, POMC, RPS6, MT-CO2, GRP, HSPA5, HBA1, MT-CO1, RPL37

Column: Data_Sheet_3.xlsx-Cort-gene
Caption: gonadotroph (173 genes), lactotroph (123 genes) and FS-cell (46 genes) clusters (Figure 10A and **Supplementary Data 2**)  Click here for additional data file
Genes (19): ATP5ME, HBA1, MT-CO1, MT-ATP6, POMC, RPL37, COX7C, MT-CO3, RPS23, GRP, RPS6, PRL, RLN3, LHB, HSPA5, MT-CYB, HSPA8, CALB2, MT-CO2

Column: Data_Sheet_3.xlsx-Endo-name
Caption: gonadotroph (173 genes), lactotroph (123 genes) and FS-cell (46 genes) clusters (Figure 10A and **Supplementary Data 2**)  Click here for additional data file
Genes (15): POMC, H3-3B, HBA1, PRL, MT-CO1, GPX3, FAU, TSC22D4, LHB, RBP7, MT-CO3, GRP, MT-ATP6, PNMT, ACTB

Column: Data_Sheet_3.xlsx-Endo-gene
Caption: gonadotroph (173 genes), lactotroph (123 genes) and FS-cell (46 genes) clusters (Figure 10A and **Supplementary Data 2**)  Click here for additional data file
Genes (16): GRP, POMC, PRL, RPS23, FAU, HBA1, MT-CO1, LHB, ACTB, GPX3, MT-ATP6, RBP7, PNMT, H3-3B, TSC22D4, MT-CO3

Column: Data_Sheet_2.xlsx-Pituitary_allmarkers-Unnamed_0
Caption: The full-names of these marker genes and their adjusted P-values were given in the **Supplementary Data 1**  Click here for additional data file
Genes (385): RPS27A, MT-CO2, CARTPT, C5orf24, RPS14, HAGH, GTF2H5, SPCS1, RPL39L, S100A10, TOMM7, ENTREP1, PDK4, TESC, H3-3B, PPDPF, CYP2E1, NDUFAF8, KCNMB1, SIX3, SSR1, RHOB, NME2, MT4, MRPS12, TXN, RPL37, RGS22, SLC38A7, ISCU, NDUFB6, TNIP1, ATP5PD, COX5B, S100A11, UBL5, ALDOC, RPS27L, TMEM258, SCG3, HYPK, TNFAIP8, NDUFA1, RPL27, RHOA, HSPE1, TUBB4B, DKK3, HSPB9, NDRG3, MACF1, ATP5MC3, DSTN, GPX1, RPL11, SUMO3, LAMP1, B2M, MT-ND2, RPL24, IGFBP7, HDGF, RPL34, ENG, CFD, ITIH5, EIF4A2, CR1L, MCL1, PRL, ATP6V1G1, RPL32, OSTC, SPARC, RPL4, PKLR, HES4, RPLP0, MRPS21, GAPDH, CNPY3, TPM2, ERLEC1, PFDN6, SCG5, MANF, NDUFAB1, RAD23A, TAL1, HINT2, TSHB, RPL21, FSHB, BRI3, CACNA2D1, CHURC1, MBNL3, CD74, RGS21, HEBP2, RPS3, TOMM6, RPS21, URM1, EIF4EBP1, STARD3, RPL38, HSPA5, NRSN1, CALM2, RBM38, RPL6, MIF, RPS3A, UQCRHL, YBX3, ROMO1, STMN1, PNRC1, DDX3X, DDX51, MT-CYB, SVBP, ATP5F1B, ENO1, RPS16, UBB, EEF1B2, RPS15A, HIGD1C, CHGA, PTPRN, ATP5MK, HMGB1, CSRP2, RPL22L1, HBA1, HNRNPA2B1, MT-ND3, VIM, RPS17, DAD1, NDUFC2, RPL14, OTUB1, PDIA6, WIPF1, GPX4, ISCA1, IRF4, GRP, TMED2, RPS28, S100A1, FMC1, TUBB2B, IFI30, RPL36, RPL35A, RASD1, RPL35, DUSP11, TSPAN6, SSR3, RPL37A, PPIA, POLR2L, ATP5ME, RPL29, NDUFA2, RNASEK, MT-ND6, RPL5, COX4I1, UBE2D3, PITHD1, RPL26L1, S100A6, RPL10A, TRAM1L1, TMSB4X, WBP4, SSR2, SLIRP, BTG1, SPCS3, HSPB1, CHGB, NPM1, SELENOK, RARRES2, TPT1, CNBP, MYL6, ATOX1, TGM2, RGS2, EIF1, EDF1, GSTM3, RPL17, TSC22D4, RPL8, TMEM141, PFDN2, RPS8, XBP1, POMC, POU1F1, RPL18A, MT-CO3, FAU, CPLX1, NDUFA11, HSP90AA1, RBM3, RPS20, CD24, DBI, ZFAND2A, SLC25A6, DUSP1, PIGBOS1, MICOS10, WNT5A, CDC26, CPE, ZNF593, QDPR, PRDX1, PODXL, SRA1, SUMO2, RPL9, CLSTN1, RPL7A, RPL23A, RPS2, HEXB, DDX52, HYOU1, SEC61G, COPS9, RPSA2, APLP2, RLN3, TFPI2, CGA, TXNDC5, MAIP1, LHB, FOXG1, SELENOS, MT3, TAPBP, ATP5PF, SEC61B, ATF4, NR5A1, COX6A1, TIMM10, NEDD8, TIMM13, MT-ATP6, PRDX4, PCBD2, COX7C, DPP7, FKBP11, RPL13, RGS1, BTG2, RPS12, IFI27L2, WAS, SYNM, FOS, MT-ND5, PEBP1, RPS4Y1, H2AZ2, HEXIM1, GNRHR, DIO2, COXFA4L3, RAMP2, LAMTOR5, GOT2, GPX3, CHCHD10, PDIA3, IRF1, NDUFB2, CALB2, LAPTM4A, UQCR10, ITM2C, SERPINI1, IFI6, ITM2A, HDLBP, HSPA2, HPGDS, TSC22D1, RPS13, HMGN1, MT-CO1, PKIB, RPS29, PIN4, MT-ND1, NSG2, YBX1, RRBP1, RPL7, PABPC1, RPL3, SERBP1, CKB, APOLD1, RPS6, LMAN1L, MYL12A, ACTG1, TUBA1A, CRIP1, BAG5, NDRG1, CREG1, DNAJC3, MT-ND4, AKR1B1, NMRK2, NFE2L2, ITM2B, CREBL2, RPS15, GM2A, RPL22, EEF1A1, YWHAE, PPIB, NDUFB4, UBA52, H3-5, APP, PSMD9, FTH1, ACTB, TMEM183A, RPL15, CYB5A, CDKN1B, NFASC, EGR1, ATF3, EEF1A2, RPL30, TAX1BP1, SAT1, KARS1, COX6C, SERP1, NDUFA6, FKBP2, SAP18, HSPA8, JCHAIN, FAM32A, PDIA4, DDX5, ATP6V0E1, JUN, SLC4A1, EIF5, CST3, BSG, TCIM, RPS24, RPLP1, SPTY2D1, UQCRQ, CALM1, TMED10, VPS25

Column: Data_Sheet_2.xlsx-Pituitary_allmarkers-gene
Caption: The full-names of these marker genes and their adjusted P-values were given in the **Supplementary Data 1**  Click here for additional data file
Genes (411): MBNL3, ATP5MK, MT3, TPM2, MRPS12, HYPK, UBB, HSP90AA1, APOLD1, RPS14, PLK2, RARRES2, GOT2, CNPY3, RPL22L1, GNG5, RPS6, FOS, SELENOK, ATP6V0C, HMGN1, CDKN1B, SIX3, CFD, MT-ND3, PRL, MT4, RPL17, HNRNPH2, STARD3, RNASEK, PEBP1, PRDX1, RPL37A, CR1L, ROMO1, RPS23, RPL15, JCHAIN, COX7C, RPL26L1, RPL32, RPL7A, NDUFB2, RPL13, RPS12, TESC, RPS29, MAIP1, B2M, CHGB, NDUFS5, PCBD2, ATP6V1G1, IRF4, TMED2, SLC4A1, YWHAE, DUSP1, SUMO3, RPS19, TMSB4X, URM1, HM13, ISCA1, RGS1, TMEM258, JUN, RDX, CSRP2, RGS2, TXN, PSMD9, SUMO2, FKBP2, RHOB, SPARC, EDF1, TAL1, HPGDS, DDX51, RAMP2, PIN4, TXNDC5, ENO1, SELENOS, RPS2, UQCR11, HNRNPA2B1, YBX1, BASP1, PGAM1, HDGF, EGR1, H3-5, NDUFA6, FKBP1A, WBP4, CNBP, SCG5, RPL38, RPL9, DBI, EEF1A1, SVBP, SEC61G, S100A11, CRIP1, MT-ND4, CLSTN1, RPS27L, RPL11, ERLEC1, NFE2L2, RPS3A, RPL34, TNIP1, ACTG1, HNRNPAB, MRPS21, ACTB, SAP18, RPN1, TSC22D1, RPL27, IRF1, ATP5ME, NEDD8, TGM2, ENTREP1, TMED10, KRT7, COX6C, RRBP1, FMC1, SRA1, HSPA2, MYL12A, COXFA4L3, UBL5, RPS16, BAG5, CKB, ITM2B, ATP6V0E1, RPL5, GNRHR, CD24, SPCS3, LHB, ATP5MC3, TMEM141, CD74, PDIA6, WNT5A, NDUFB4, TSPAN6, AKR1B1, GPX3, H3-3B, RPS13, DDX5, UQCRHL, HERC2, GM2A, TSC22D4, GRP, PPIB, SLIRP, DNAJC3, FAM32A, NDUFAB1, ITM2C, KARS1, ANAPC13, RPL18A, RPS15, SEC61B, VPS25, PTPRN, TUBA1A, HMGB1, FAU, CDC26, PDK4, COX6A1, TFPI2, MYL6, TNFAIP8, FTH1, MT-ATP6, C5orf24, TOMM7, TIMM10, H2AZ2, CREG1, MT-ND2, PKLR, CPE, CA2, ITIH5, MT-ND1, RPL24, MT-CO1, HYOU1, BCL2L1, RPS7, HSPA8, ATOX1, STMN1, CALB2, TCIM, PFDN2, EIF1, ISCU, MIF, TUBB4B, UBE2D3, TSHB, SSR3, RPL23A, UQCRQ, RBM3, TRAM1L1, SLC25A6, GPX1, PODXL, TOMM6, RHOA, POLR2L, GSTM3, RASD1, NDRG1, ZNF593, RPS24, NFASC, PABPC1, CARTPT, ALDOC, EEF1A2, COX4I1, ATF3, HBA1, ATP5PF, MT-CO3, HSP90B1, POMC, RPL14, UQCR10, RBM38, NDUFA1, RPS28, CGA, S100A1, IGFBP7, RPS17, NDUFAF8, HES4, GPX4, EEF1B2, NDUFA2, PPIA, SYNM, RPL35A, LMAN1L, RPL7, CHURC1, APLP2, DPP7, HSPB9, CYB5A, RPL6, TUBB2B, RPS20, TSPAN13, RPSA2, NRSN1, TMEM183A, TIMP3, NDRG3, ATP5PD, VIM, RPL22, SAT1, HDLBP, RPL3, RPL10A, PNRC1, HSPB1, IFI6, BTG1, EEF2, GAPDH, GTF2H5, RPL29, SERBP1, CHGA, RPL21, APP, POU1F1, NSG2, EIF4A2, HIGD1C, HSPA5, MICOS10, PGK2, TAX1BP1, IFI30, XBP1, UBA52, OTUB1, MT-CYB, RPL8, RPL4, RPS3, PIGBOS1, HAGH, RPLP0, ATP5F1B, SSR1, FOXG1, DSTN, SOCS3, CPLX1, HINT2, ENG, RPL37, FKBP11, PDIA4, RLN3, DDX3X, EHD3, DAD1, SPTY2D1, NR5A1, QDPR, DKK3, TAPBP, BRI3, S100A10, RPL30, CREBL2, RAD23A, NME2, PITHD1, NPM1, SCG3, SSR2, ZFAND2A, NMRK2, RPS15A, OSTC, FSHB, S100A6, EIF4EBP1, TIMM13, LAMP1, MACF1, HSPE1, CALM1, IFI27L2, EIF5, HEXIM1, BTG2, CHCHD10, RPS27A, PDIA3, SERP1, LAMTOR5, HEBP2, DIO2, RPL39L, RPS4Y1, SERPINI1, RPLP1, ATP5MC1, SLC38A7, COPS9, PRDX4, CST3, RPL35, LAPTM4A, COX14, PKIB, AK2, SPCS1, CACNA2D1, PPDPF, BSG, RBIS, RPL31, WAS, YBX3, COX5B, NDUFB6, KCNMB1, RPS8, MT-ND5, CALM2, TPT1, RPL36, RPS21, PFDN6, MT-CO2, MT-ND6, MCL1, NDUFC2, HEXB, ITM2A, ATF4, MANF
